Source: Rummagene, which extracts columns of genes from supplementary tables. Genes are given as human symbols even where the study used another organism, and not in the table's order.

Genes (116): KLHL6, FCRL5, PTPRC, SLAMF1, VAMP5, TIGIT, LILRB1, ITGA4, GPR18, SPNS1, LCP2, SIRPG, TBX21, CD52, CCR2, PRKCQ, CD79A, MZB1, HCST, CD28, IL2RB, CD2, NCKAP1L, IKZF1, NCF4, CD40, XCL2, ARHGAP25, SIT1, CFH, PRKCB, STK10, IL2RG, MS4A1, CCR7, IFFO1, TRAT1, PLAC8, GPSM3, LAX1, ARHGAP15, SH2D1A, TBC1D10C, P2RY8, CCL5, PIK3CD, IRF4, TNFRSF4, MPEG1, FCRL3, IL16, GIMAP4, CD86, CD48, CYBB, LY9, PVRIG, CD38, SELPLG, DOCK11, MFNG, MS4A6A, ITK, PARVG, CORO1A, KLRK1, IL10RA, PTPRCAP, SELL, DOCK2, CD247, CSF2RB, PLEK, GLYR1, LAT, CD6, ITM2C, LPXN, TCL1A, CD53, SLAMF6, ICOS, INPP5D, IL7R, MAL, FYB1, CD3D, SASH3, ACAP1, CD8A, XCL1, NLRC3, THEMIS2, GPR171, STAT4, GIMAP5, GZMK, F5, GIMAP7, LCK, ARHGAP30, CST7, CFHR1, CD27, CLEC2D, KLRD1, CD3E, PAG1, DOK2, EVI2B, ARHGAP9, GIMAP6, TRAF3IP3, PAX5, HCLS1, CD3G
Column: aging-13-202182-s003.docx-0-Gene
Caption: genes in this signature showed lower expression levels in the KRAS-mutated group (Figure 5B, **Supplementary Table 4**)

Paper: PMC7834984
